Paper: PMC11368688 (part 26 of 34)
Source: Rummagene, which extracts columns of genes from supplementary tables. Genes are given as human symbols even where the study used another organism, and not in the table's order.

Column: mmc3.xlsx-RPE_cellular_component-Unnamed_2166
Genes (7): CSRP2 FARSB FTL PFAS PFKM PPP1CA TFRC

Column: mmc3.xlsx-RPE_cellular_component-Unnamed_2167
Genes (7): ALDH3A2 HSPB8 KHDRBS1 MAP4 RPL4 SF1 SRRM1

Column: mmc3.xlsx-RPE_cellular_component-Unnamed_2168
Genes (7): CUX1 KDM3B PDS5B PPM1B RBM14 RPL21 TCOF1

Column: mmc3.xlsx-RPE_cellular_component-Unnamed_2169
Genes (7): ANXA2 CD46 CTBP2 MSN NIPBL RRBP1 SMCHD1

Column: mmc3.xlsx-RPE_cellular_component-Unnamed_2170
Genes (7): ACOT7 ATP2B2 CSPG4 CUL1 GPD1L GPX4 TSFM

Column: mmc3.xlsx-RPE_cellular_component-Unnamed_2171
Genes (7): ACAD9 AGPAT4 GJA1 LMNB2 MAGI2 RAB5B SLC3A2

Column: mmc3.xlsx-RPE_cellular_component-Unnamed_2172
Genes (7): ETFB MYLK PAK2 PLOD2 PPM1A SUGT1 USP39

Column: mmc3.xlsx-RPE_cellular_component-Unnamed_2173
Genes (7): AHNAK ARFGAP1 HNRNPD MYH10 NDUFV2 NDUFV3 NUBP1

Column: mmc3.xlsx-RPE_cellular_component-Unnamed_2174
Genes (7): ALDH5A1 BGN CKAP4 COL4A2 HNRNPU PRKDC TAP1

Column: mmc3.xlsx-RPE_cellular_component-Unnamed_2175
Genes (7): CRKL DPP3 MAOB PFAS RANBP2 SETD3 TOLLIP

Column: mmc3.xlsx-RPE_cellular_component-Unnamed_2176
Genes (7): ANXA6 AP2A2 GBA2 KHDRBS1 LONP1 MBLAC2 TRAPPC8

Column: mmc3.xlsx-RPE_cellular_component-Unnamed_2177
Genes (7): AK5 APRT CRAT EIF3B LPCAT1 PDS5B SRPRA

Column: mmc3.xlsx-RPE_cellular_component-Unnamed_2178
Genes (7): ATP6AP2 CD46 CLU DDAH1 PAWR THRAP3 UBE2Z

Column: mmc3.xlsx-RPE_cellular_component-Unnamed_2179
Genes (7): FOXK1 HNRNPA2B1 NUP160 PRPF3 THY1 TOP1 TSFM

Column: mmc3.xlsx-RPE_cellular_component-Unnamed_2180
Genes (7): AGPAT4 FN1 LIG3 MTOR POGLUT3 RBM10 UCHL1

Column: mmc3.xlsx-RPE_cellular_component-Unnamed_2181
Genes (7): EXOSC4 KRT7 MACF1 OLA1 PAK2 PIP4K2C UQCRQ

Column: mmc3.xlsx-RPE_cellular_component-Unnamed_2182
Genes (7): ARFGAP1 ATAD3A CSTF3 GPAA1 H1-10 MAGT1 PDLIM3

Column: mmc3.xlsx-RPE_cellular_component-Unnamed_2183
Genes (7): AHCYL2 ALDH5A1 CXADR H1-5 MT-ND1 PCNA WARS1

Column: mmc3.xlsx-RPE_cellular_component-Unnamed_2184
Genes (7): APP ECHDC3 NDUFA12 SMC3 SYT17 TLN1 TOLLIP

Column: mmc3.xlsx-RPE_cellular_component-Unnamed_2185
Genes (7): ACOT9 AGK CRAT IPO9 NDUFB1 NUP98 RAB6B

Column: mmc3.xlsx-RPE_cellular_component-Unnamed_2186
Genes (7): AGRN CA2 CLU COL18A1 DCTN1 HNRNPA0 TMED9

Column: mmc3.xlsx-RPE_cellular_component-Unnamed_2187
Genes (7): CALD1 DHCR7 DVL3 MAN2B2 PRNP PRPF3 RAB11FIP1

Column: mmc3.xlsx-RPE_cellular_component-Unnamed_2188
Genes (7): ALDH1A3 ASPH KIF21A LONP2 POGLUT3 TBCD UBE2N

Column: mmc3.xlsx-RPE_cellular_component-Unnamed_2189
Genes (7): AKR1B1 EXOSC4 MT-ND4 PAK1IP1 PTP4A3 SCD5 SORBS2

Column: mmc3.xlsx-RPE_cellular_component-Unnamed_2190
Genes (7): BAIAP2 CSTF3 ILF2 IPO7 NUP205 PLEKHA7 SYNGR1

Column: mmc3.xlsx-RPE_cellular_component-Unnamed_2191
Genes (7): AHCYL2 CTNNBL1 CYP2U1 DSP SLC17A5 USP9X VBP1

Column: mmc3.xlsx-RPE_cellular_component-Unnamed_2192
Genes (7): BIN1 GNAQ MTA1 PDHA1 PDLIM7 QKI TLN1

Column: mmc3.xlsx-RPE_cellular_component-Unnamed_2193
Genes (7): ACSS1 ADK KRT19 NDUFB6 NUP98 PLS3 SHMT2

Column: mmc3.xlsx-RPE_cellular_component-Unnamed_2194
Genes (7): ADD3 BSG CCT8 HNRNPA0 MAB21L1 MYEF2 NOS1AP

Column: mmc3.xlsx-RPE_cellular_component-Unnamed_2195
Genes (7): ALG12 CD47 DVL3 GTF3C1 KRT6A SCAF4 SNRNP200

Column: mmc3.xlsx-RPE_cellular_component-Unnamed_2196
Genes (7): CYC1 FDPS PARVA RHOBTB3 SLC26A11 UBE2N ZDHHC5

Column: mmc3.xlsx-RPE_cellular_component-Unnamed_2197
Genes (7): ADSS2 BAIAP2 FKBP10 HNRNPH1 HSP90AA1 MTAP NOMO1

Column: mmc3.xlsx-RPE_cellular_component-Unnamed_2198
Genes (7): CPNE1 GALNT2 GDI2 HVCN1 PDPR SF3B1 USP9X

Column: mmc3.xlsx-RPE_cellular_component-Unnamed_2199
Genes (7): APPL1 BIN1 CBX3 FASTKD5 GOLGA4 GUK1 SSR4

Column: mmc3.xlsx-RPE_cellular_component-Unnamed_2200
Genes (7): ACSS1 CACNA2D1 DHX15 NAP1L4 PARP1 TCP1 TMEM268

Column: mmc3.xlsx-RPE_cellular_component-Unnamed_2201
Genes (7): BNC2 FMNL2 GLS HIP1 IARS2 MYEF2 PTBP1

Column: mmc3.xlsx-RPE_cellular_component-Unnamed_2202
Genes (7): FIP1L1 FUBP3 IGF2R MRAS SERPINB9 SNRNP200 TGFB2

Column: mmc3.xlsx-RPE_cellular_component-Unnamed_2203
Genes (7): CYC1 KPNB1 NENF PSIP1 RBBP9 SCRIB TUBB6

Column: mmc3.xlsx-RPE_cellular_component-Unnamed_2204
Genes (7): CHD4 FKBP10 NME1 SBF1 SCRN2 SF3B2 SLC30A1

Column: mmc3.xlsx-RPE_cellular_component-Unnamed_2205
Genes (7): ACAT2 CAVIN1 CPNE1 ELMO2 IDH3B SHMT1 ZFYVE16

Column: mmc3.xlsx-RPE_cellular_component-Unnamed_2206
Genes (7): AMFR ANK2 DUT HDHD5 NUCKS1 RAP2B SSR4

Column: mmc3.xlsx-RPE_cellular_component-Unnamed_2207
Genes (7): CTBP1 CYB5R1 DYNLRB1 NXN PFKP SUPT6H TCP1

Column: mmc3.xlsx-RPE_cellular_component-Unnamed_2208
Genes (7): CYBRD1 GLDC GLS LMOD1 PIP SARNP SFPQ

Column: mmc3.xlsx-RPE_cellular_component-Unnamed_2209
Genes (7): CSRP1 ERGIC3 GYS1 IL33 PDXK PRMT5 SEC62

Column: mmc3.xlsx-RPE_cellular_component-Unnamed_2210
Genes (7): BASP1 CSTB FUBP3 FXR1 MYBBP1A PCMT1 RTN4

Column: mmc3.xlsx-RPE_cellular_component-Unnamed_2211
Genes (7): AP1B1 ATP8A1 CDC73 GDPD5 TUBB6 UGDH VMA12

Column: mmc3.xlsx-RPE_cellular_component-Unnamed_2212
Genes (7): DBN1 NUDC NUP58 PSMF1 RAD23B SF3B2 TPR

Column: mmc3.xlsx-RPE_cellular_component-Unnamed_2213
Genes (7): AZGP1 CPPED1 NIBAN1 RCN2 SHMT1 SNTB2 TMCC2

Column: mmc3.xlsx-RPE_cellular_component-Unnamed_2214
Genes (7): AP2M1 DIPK2A MTDH RAP2B RBM47 SYNE2 UTRN

Column: mmc3.xlsx-RPE_cellular_component-Unnamed_2215
Genes (7): BAX CDC42EP4 DHX9 PKM SUPT6H TES YWHAQ

Column: mmc3.xlsx-RPE_cellular_component-Unnamed_2216
Genes (7): ALDH16A1 CYBRD1 RFC1 SGCD TPM1 TUBB3 VTA1

Column: mmc3.xlsx-RPE_cellular_component-Unnamed_2217
Genes (7): CACYBP FAM171A2 NPEPPS NUDT4 PARP4 PRMT5 ZC3HC1

Column: mmc3.xlsx-RPE_cellular_component-Unnamed_2218
Genes (7): BASP1 CTNNAL1 HNRNPAB RAVER1 TIPRL TP53BP1 UBA1

Column: mmc3.xlsx-RPE_cellular_component-Unnamed_2219
Genes (7): ARID1A CCN2 EPB41L2 SOD3 UGDH WDR24 WTAP

Column: mmc3.xlsx-RPE_cellular_component-Unnamed_2220
Genes (7): IGF2BP2 NDUFS2 NUDC TALDO1 UGP2 WDR5 ZFPL1

Column: mmc3.xlsx-RPE_cellular_component-Unnamed_2221
Genes (7): AGL PFDN2 PITPNB PSME1 RCN2 STIP1 TUBB

Column: mmc3.xlsx-RPE_cellular_component-Unnamed_2222
Genes (7): ATAD1 DIPK2A EDC4 F11R FECH NCSTN PXMP2

Column: mmc3.xlsx-RPE_cellular_component-Unnamed_2223
Genes (7): AP2A1 CAV1 HAAO LLGL1 PKM RNMT TAGLN2

Column: mmc3.xlsx-RPE_cellular_component-Unnamed_2224
Genes (7): CAMK2D CAPN2 HDGF IMPDH2 KRT18 MYOF TUBB3

Column: mmc3.xlsx-RPE_cellular_component-Unnamed_2225
Genes (7): ACSL4 CRMP1 FARSA FRZB NCBP3 NES XRCC6

Column: mmc3.xlsx-RPE_cellular_component-Unnamed_2226
Genes (7): FAM169A NAXE NPEPPS NUP214 NUP35 RPL7 TACC1

Column: mmc3.xlsx-RPE_cellular_component-Unnamed_2227
Genes (6): ATP6V1H CTNNAL1 ERMP1 IWS1 PBXIP1 SLC25A22

Column: mmc3.xlsx-RPE_cellular_component-Unnamed_2228
Genes (7): ARID1A GNPDA2 GTF3C2 PMVK RAP1GDS1 RPLP2 TSN

Column: mmc3.xlsx-RPE_cellular_component-Unnamed_2229
Genes (7): ADAR EXOSC8 GANAB HBA1 MYO1C POGLUT1 TALDO1

Column: mmc3.xlsx-RPE_cellular_component-Unnamed_2230
Genes (7): ECHS1 NDUFV1 P2RX4 PITPNB PKP4 PPL RNPEP

Column: mmc3.xlsx-RPE_cellular_component-Unnamed_2231
Genes (7): AHNAK2 GLRX3 GLYR1 HNRNPUL1 IGFBP7 MAOA PXMP2

Column: mmc3.xlsx-RPE_cellular_component-Unnamed_2232
Genes (7): CCT3 GYG1 ITM2C LLGL1 RHBDD1 S100A13 TFRC

Column: mmc3.xlsx-RPE_cellular_component-Unnamed_2233
Genes (7): AFDN IMPDH2 MAP4 OSTF1 PDIA5 S100A6 STT3B

Column: mmc3.xlsx-RPE_cellular_component-Unnamed_2234
Genes (7): ABI2 ASH2L CRMP1 CUX1 S100A7 SMC1A XRCC5

Column: mmc3.xlsx-RPE_cellular_component-Unnamed_2235
Genes (7): GPS1 MSN PLEC PTPN11 S100A9 SLMAP TACC1

Column: mmc3.xlsx-RPE_cellular_component-Unnamed_2236
Genes (7): ATP2B2 BDH1 FLG LZTFL1 PTN SLC25A22 SMARCE1

Column: mmc3.xlsx-RPE_cellular_component-Unnamed_2237
Genes (7): ADH5 PRPF31 RAB5B RFC4 RPLP2 S100A10 TUBB4B

Column: mmc3.xlsx-RPE_cellular_component-Unnamed_2238
Genes (7): BDH2 DYNLL1 HBA1 HNRNPA1 LHPP MYLK ZYX

Column: mmc3.xlsx-RPE_cellular_component-Unnamed_2239
Genes (7): APEH GATAD2A HNRNPA3 MYO1D NDUFV1 PALM SNX27

Column: mmc3.xlsx-RPE_cellular_component-Unnamed_2240
Genes (7): BUB3 GLYR1 MAD2L1 MYH10 PDK1 PPP2R1A SUMF2

Column: mmc3.xlsx-RPE_cellular_component-Unnamed_2241
Genes (7): ANXA5 COL12A1 COL4A2 HTRA1 ITM2C PRDX6 STT3A

Column: mmc3.xlsx-RPE_cellular_component-Unnamed_2242
Genes (7): ABCE1 LASP1 LONP1 PDIA5 SEC63 SERPINA3 SPINT1

Column: mmc3.xlsx-RPE_cellular_component-Unnamed_2243
Genes (7): BSCL2 EDIL3 HNRNPM NCCRP1 NME1-NME2 RTN4IP1 SMC1A

Column: mmc3.xlsx-RPE_cellular_component-Unnamed_2244
Genes (7): CMBL NUP43 PLEC PTGFRN TARS2 UBE2Z WDR33

Column: mmc3.xlsx-RPE_cellular_component-Unnamed_2245
Genes (7): MAT2B MATR3 NDUFS4 NRF1 SMARCE1 SNRPD2 TIAL1

Column: mmc3.xlsx-RPE_cellular_component-Unnamed_2246
Genes (7): FBN1 PICALM PREP PRPF31 PYCR2 TCERG1 TOP1

Column: mmc3.xlsx-RPE_cellular_component-Unnamed_2247
Genes (7): AASS CNDP2 KRT77 MAP1B MTOR SV2A ZYX

Column: mmc3.xlsx-RPE_cellular_component-Unnamed_2248
Genes (7): MACF1 MYO1D NPM1 PLXNA1 PPM1G SRSF7 UFL1

Column: mmc3.xlsx-RPE_cellular_component-Unnamed_2249
Genes (7): AP1G1 DAGLB MAGT1 PEX11B PLD1 PPP2R1A PTPMT1

Column: mmc3.xlsx-RPE_cellular_component-Unnamed_2250
Genes (7): COL12A1 FERMT2 G6PD MT-ND1 PHGDH PPP1CA TRA2A

Column: mmc3.xlsx-RPE_cellular_component-Unnamed_2251
Genes (7): DKC1 FABP5 FOLR1 LASP1 SERINC1 SMC3 SRRM1

Column: mmc3.xlsx-RPE_cellular_component-Unnamed_2252
Genes (7): COL1A2 ERGIC1 GNAI1 HNRNPM IPO9 KDM3B ME1

Column: mmc3.xlsx-RPE_cellular_component-Unnamed_2253
Genes (7): DCTN1 GSTO1 RAD21 SLC35B2 SMCHD1 WDR33 YIF1B

Column: mmc3.xlsx-RPE_cellular_component-Unnamed_2254
Genes (7): ATP5PB CALD1 COXFA4L2 CUL1 MAT2B MCCC2 SBSPON

Column: mmc3.xlsx-RPE_cellular_component-Unnamed_2255
Genes (7): ABCB8 CNP DPYSL3 FBN1 KIF21A LMNB2 SLK

Column: mmc3.xlsx-RPE_cellular_component-Unnamed_2256
Genes (7): ATP6AP1 CNDP2 MT-ND4 PPA2 PPM1A TAGLN3 TMEM65

Column: mmc3.xlsx-RPE_cellular_component-Unnamed_2257
Genes (7): ALDH1A1 DNASE1L1 ILF2 JUP NDUFV2 PRELP SRSF7

Column: mmc3.xlsx-RPE_cellular_component-Unnamed_2258
Genes (7): BGN COL14A1 CTR9 FLNA PC PSPC1 PTPMT1

Column: mmc3.xlsx-RPE_cellular_component-Unnamed_2259
Genes (7): ABCA2 ACTR1A CTNNBL1 FHL1 PPP1CA SETD3 WDFY2

Column: mmc3.xlsx-RPE_cellular_component-Unnamed_2260
Genes (7): AP2A2 CFL2 COX7A2 CTNNB1 QKI SRRM1 SYNPO

Column: mmc3.xlsx-RPE_cellular_component-Unnamed_2261
Genes (7): COL11A1 EIF4A2 H1-0 KRT19 SEC61A2 SRPRA ZNF207

Column: mmc3.xlsx-RPE_cellular_component-Unnamed_2262
Genes (7): ARID1B HPRT1 HSPA2 KDM3B NOS1AP PAWR SLC30A7

Column: mmc3.xlsx-RPE_cellular_component-Unnamed_2263
Genes (7): CD47 CNN3 CPSF2 FOXK1 PRKCD PTMA SMCHD1

Column: mmc3.xlsx-RPE_cellular_component-Unnamed_2264
Genes (7): ABCD3 CUL1 FBLN5 JAM3 PPP3CB RBM10 SLC26A11

Column: mmc3.xlsx-RPE_cellular_component-Unnamed_2265
Genes (7): ADSS2 IKBIP KRT7 LMNB2 NSDHL TGFB1I1 TPM4

Column: mmc3.xlsx-RPE_cellular_component-Unnamed_2266
Genes (7): EPB41 GALNT2 H1-10 NDUFB8 PPM1A SIN3A TMED5

Column: mmc3.xlsx-RPE_cellular_component-Unnamed_2267
Genes (7): BCKDK CKB CPSF7 GBP1 H1-5 NDUFV2 PARP1

Column: mmc3.xlsx-RPE_cellular_component-Unnamed_2268
Genes (7): ALDOA BGN CCT2 GOT1 IARS2 NDUFA12 SLC35F6

Column: mmc3.xlsx-RPE_cellular_component-Unnamed_2269
Genes (7): IDH3A KTN1 LMBRD1 NDUFB1 PFKM SETD3 TGFB2

Column: mmc3.xlsx-RPE_cellular_component-Unnamed_2270
Genes (7): ALDH3A2 AP2A2 CTBS MVP NENF PPIB TMED9

Column: mmc3.xlsx-RPE_cellular_component-Unnamed_2271
Genes (7): BAG2 CHCHD2 RAB11FIP1 RPL21 SLC30A1 SRPRA TSC22D4

Column: mmc3.xlsx-RPE_cellular_component-Unnamed_2272
Genes (7): ACAT2 ANXA2 ERO1A FUBP1 NUDT21 PAWR RFLNB

Column: mmc3.xlsx-RPE_cellular_component-Unnamed_2273
Genes (7): ACADM ALDH1A3 CAMK2B FOXK1 GPRC5B GPX4 NUCKS1

Column: mmc3.xlsx-RPE_cellular_component-Unnamed_2274
Genes (7): CAST CRK CYB5R1 MAGI2 PSMA7 PTP4A3 RBM10

Column: mmc3.xlsx-RPE_cellular_component-Unnamed_2275
Genes (7): ETFB GCN1 KRT7 LMOD1 PGAM1 SYNGR1 YWHAZ

Column: mmc3.xlsx-RPE_cellular_component-Unnamed_2276
Genes (7): ADNP CSRP1 CYP2U1 H1-10 NDUFV3 PGM1 TUBA1A

Column: mmc3.xlsx-RPE_cellular_component-Unnamed_2277
Genes (7): CDC73 DDX39B GNAS H1-5 MTA1 TAP1 UBXN6

Column: mmc3.xlsx-RPE_cellular_component-Unnamed_2278
Genes (7): ACBD5 CRKL GLOD4 NDUFA12 PLPP3 SHMT2 TPR

Column: mmc3.xlsx-RPE_cellular_component-Unnamed_2279
Genes (7): ANXA6 BSG DHCR24 HLA-A NDUFB1 SLC25A23 UTRN

Column: mmc3.xlsx-RPE_cellular_component-Unnamed_2280
Genes (7): ALG12 ANGPTL4 CDC5L DHX9 RPS8 THRAP3 TMED9

Column: mmc3.xlsx-RPE_cellular_component-Unnamed_2281
Genes (7): COA7 HNRNPA2B1 NDUFA7 NEXN RAB11FIP1 TMEM106B VTA1

Column: mmc3.xlsx-RPE_cellular_component-Unnamed_2282
Genes (7): CACYBP FN1 HSP90AB1 ILK PARVA PRDX2 RFLNB

Column: mmc3.xlsx-RPE_cellular_component-Unnamed_2283
Genes (7): DDR2 DDX17 DPP7 EPHB3 HSP90AA1 KRT16 PIP4K2C

Column: mmc3.xlsx-RPE_cellular_component-Unnamed_2284
Genes (7): ALDH1A3 CCN2 DPM1 ECI1 GPAA1 SF3B1 SMU1

Column: mmc3.xlsx-RPE_cellular_component-Unnamed_2285
Genes (7): AGPAT2 CBX3 NDUFS2 PAFAH1B1 PTP4A3 SRRM2 WARS1

Column: mmc3.xlsx-RPE_cellular_component-Unnamed_2286
Genes (7): DDB1 DHX15 MPST PFDN2 PMPCA SYNGR1 SYT17

Column: mmc3.xlsx-RPE_cellular_component-Unnamed_2287
Genes (7): ADSS1 AGAP3 AGK EPS15 F11R HIP1 HNRNPUL2

Column: mmc3.xlsx-RPE_cellular_component-Unnamed_2288
Genes (7): COL18A1 COL5A1 CYP2U1 DEK FIP1L1 IGSF8 POLR2G

Column: mmc3.xlsx-RPE_cellular_component-Unnamed_2289
Genes (7): DHCR7 HDGF LTBP3 PLAA PLPBP RBBP9 SARDH

Column: mmc3.xlsx-RPE_cellular_component-Unnamed_2290
Genes (7): CMPK1 HAGH MTA1 MYRIP NME1 PTPRK SORBS2

Column: mmc3.xlsx-RPE_cellular_component-Unnamed_2291
Genes (7): AKAP8L ARFGEF2 NES PLEKHA7 SHMT2 TRAPPC1 ZFYVE16

Column: mmc3.xlsx-RPE_cellular_component-Unnamed_2292
Genes (7): BSG EPB41L1 HSPA4 NAXE PTK2B SLC17A5 SURF4

Column: mmc3.xlsx-RPE_cellular_component-Unnamed_2293
Genes (7): ALG12 GHITM HDHD5 NFIX PBXIP1 PDLIM7 TMED10

Column: mmc3.xlsx-RPE_cellular_component-Unnamed_2294
Genes (7): ADD3 GTF3C4 MAT2A MBP NEXN NXN PMVK

Column: mmc3.xlsx-RPE_cellular_component-Unnamed_2295
Genes (7): ADAR EXOSC2 GTF3C1 PARVA PDS5A SARNP TM9SF4

Column: mmc3.xlsx-RPE_cellular_component-Unnamed_2296
Genes (7): ECHS1 FDPS HSP90AA1 INSR KHSRP POLR1C SEC62

Column: mmc3.xlsx-RPE_cellular_component-Unnamed_2297
Genes (7): ASS1 CAMK2A DCLK2 GLRX3 HNRNPH1 RTN4 SF3B1

Column: mmc3.xlsx-RPE_cellular_component-Unnamed_2298
Genes (7): CST3 GATAD2B GDPD5 HVCN1 PRPS1 TTC7B TWF2

Column: mmc3.xlsx-RPE_cellular_component-Unnamed_2299
Genes (7): ABR CBX3 GOLGA4 PPME1 PSMF1 S100A13 SH3GLB2

Column: mmc3.xlsx-RPE_cellular_component-Unnamed_2300
Genes (7): CACNA2D1 DHX15 GSTP1 PPCS S100A6 SNTB2 TMEM43

Column: mmc3.xlsx-RPE_cellular_component-Unnamed_2301
Genes (6): HINT1 HIP1 MTDH PTBP1 S100A7 SET

Column: mmc3.xlsx-RPE_cellular_component-Unnamed_2302
Genes (7): CDC42EP4 FIP1L1 IGF2R LCMT1 RAC3 S100A9 SPTAN1

Column: mmc3.xlsx-RPE_cellular_component-Unnamed_2303
Genes (7): ALKBH5 ARMCX1 FLG RBBP9 SCRIB SGCD THOP1

Column: mmc3.xlsx-RPE_cellular_component-Unnamed_2304
Genes (7): CHD4 CNPY3 FASN NME1 NUDT4 RBM12B S100A10

Column: mmc3.xlsx-RPE_cellular_component-Unnamed_2305
Genes (7): CAVIN1 LHPP RABGGTA SOSTDC1 UBA1 YWHAB ZFYVE16

Column: mmc3.xlsx-RPE_cellular_component-Unnamed_2306
Genes (7): ANK2 ANXA7 EPB41L1 EPB41L2 IFITM3 SNX27 SRP9

Column: mmc3.xlsx-RPE_cellular_component-Unnamed_2307
Genes (7): BUB3 HDHD5 NDUFS5 SEH1L SFPQ STX8 UGP2

Column: mmc3.xlsx-RPE_cellular_component-Unnamed_2308
Genes (7): AK1 DDX3X GFPT1 GNB2 NXN SEC63 TUBB

Column: mmc3.xlsx-RPE_cellular_component-Unnamed_2309
Genes (7): ADPRS ATAD1 ATP13A1 FKBP1A PRKCB RTN4IP1 SARNP

Column: mmc3.xlsx-RPE_cellular_component-Unnamed_2310
Genes (7): CAV1 CEBPB ERGIC3 KDM1A MOCS1 SEC62 TARS2

Column: mmc3.xlsx-RPE_cellular_component-Unnamed_2311
Genes (7): ARGLU1 CAMK2D FXR1 ISYNA1 PCBP1 PPA1 RPRD2

Column: mmc3.xlsx-RPE_cellular_component-Unnamed_2312
Genes (7): ACSL4 AP1B1 NCAM2 RTN4 SF3B3 STXBP1 TIAL1

Column: mmc3.xlsx-RPE_cellular_component-Unnamed_2313
Genes (7): BRD3 GDPD5 NIBAN2 PREP RAD23B RPL7 UBAC2

Column: mmc3.xlsx-RPE_cellular_component-Unnamed_2314
Genes (7): ALCAM ERMP1 PGK1 PSMF1 SNU13 SV2A TMCC2

Column: mmc3.xlsx-RPE_cellular_component-Unnamed_2315
Genes (7): GLO1 RAP1GDS1 SNTB2 SUN1 SYNE2 UFL1 YWHAG

Column: mmc3.xlsx-RPE_cellular_component-Unnamed_2316
Genes (7): GANAB MTDH NCOR2 PEX11B TBCA TES YARS1

Column: mmc3.xlsx-RPE_cellular_component-Unnamed_2317
Genes (7): BCAS2 CDC42EP4 HDAC1 PPL TRIOBP UQCRFS1 ZC3HC1

Column: mmc3.xlsx-RPE_cellular_component-Unnamed_2318
Genes (7): DKC1 HNRNPAB MAOA RAB33B SCAI SGCD TFIP11

Column: mmc3.xlsx-RPE_cellular_component-Unnamed_2319
Genes (7): GYG1 IFI30 NUDT4 PPIH SRC WNT2B WTAP

Column: mmc3.xlsx-RPE_cellular_component-Unnamed_2320
Genes (7): ASPSCR1 ME1 OSTF1 P4HA2 PEF1 UBA1 WDR5

Column: mmc3.xlsx-RPE_cellular_component-Unnamed_2321
Genes (7): ASH2L EPB41L2 GSTO1 KIF2A NUDT16L1 SRSF3 STIP1

Column: mmc3.xlsx-RPE_cellular_component-Unnamed_2322
Genes (7): ATP5PB CTNND2 EDC4 KDSR PTPN11 REEP3 UGP2

Column: mmc3.xlsx-RPE_cellular_component-Unnamed_2323
Genes (7): AP2A1 ATP6AP1 ELAVL1 NDUFA8 PTN RAMAC TUBB

Column: mmc3.xlsx-RPE_cellular_component-Unnamed_2324
Genes (7): ADO ATAD1 MYOF PDHB RBM15 TAPT1 TUBB4B

Column: mmc3.xlsx-RPE_cellular_component-Unnamed_2325
Genes (7): CAV1 DNASE1L1 HNRNPA1 RCC1 SAR1B TBL2 XRCC6

Column: mmc3.xlsx-RPE_cellular_component-Unnamed_2326
Genes (7): FLNA MARK2 NUP214 PALM RAB14 RPTOR SRR

Column: mmc3.xlsx-RPE_cellular_component-Unnamed_2327
Genes (7): ACTR1A ATP6V1H CAMK2D NUCB1 PHYHIPL SUMF2 U2AF2

Column: mmc3.xlsx-RPE_cellular_component-Unnamed_2328
Genes (7): ACSL4 CISD1 COX7A2 GTF3C2 LTBP1 PRDX6 RPL13

Column: mmc3.xlsx-RPE_cellular_component-Unnamed_2329
Genes (7): COL11A1 DES GLUL MYO1C MYO7A RPL7 SPINT1

Column: mmc3.xlsx-RPE_cellular_component-Unnamed_2330
Genes (7): ATP6V1G1 EEF2 NCCRP1 PRPF40A PTPRF RAP1GDS1 SLC30A7

Column: mmc3.xlsx-RPE_cellular_component-Unnamed_2331
Genes (7): CNN3 GANAB MMP14 NUP43 P2RX4 ROMO1 SMPD4

Column: mmc3.xlsx-RPE_cellular_component-Unnamed_2332
Genes (7): ABCD3 AHNAK2 NFS1 PODN PPL SNRPD2 SSB

Column: mmc3.xlsx-RPE_cellular_component-Unnamed_2333
Genes (7): FHL2 KRT17 MAOA NSDHL OGDHL PYCR2 TFRC

Column: mmc3.xlsx-RPE_cellular_component-Unnamed_2334
Genes (7): CUX1 DLG3 GPD2 GYG1 KRT77 RBM4 TMED5

Column: mmc3.xlsx-RPE_cellular_component-Unnamed_2335
Genes (7): CLIC4 GBP1 GMPPB MSN OSTF1 PCYOX1 PPM1G

Column: mmc3.xlsx-RPE_cellular_component-Unnamed_2336
Genes (6): ASH2L ATP2B2 CREB1 GOT1 HMGCL PLD1

Column: mmc3.xlsx-RPE_cellular_component-Unnamed_2337
Genes (7): CLTB FERMT2 HNRNPR LAMB2 LMBRD1 PTPN11 RAB5B

Column: mmc3.xlsx-RPE_cellular_component-Unnamed_2338
Genes (7): ACO1 CTBS EPHB2 GATAD2A PTN RBM17 SERINC1

Column: mmc3.xlsx-RPE_cellular_component-Unnamed_2339
Genes (7): BAG2 DPYSL2 GNAI1 MYH10 RING1 SLC25A12 TUBB4B

Column: mmc3.xlsx-RPE_cellular_component-Unnamed_2340
Genes (7): COL4A2 EPB41L3 FUBP1 HCFC1 HNRNPA1 HSPG2 ITPRID2

Column: mmc3.xlsx-RPE_cellular_component-Unnamed_2341
Genes (7): ACADM DPP3 EFEMP2 PALM SCRN1 TAP2 YIF1B

Column: mmc3.xlsx-RPE_cellular_component-Unnamed_2342
Genes (7): AP1M1 BANF1 LONP1 MCCC2 NCBP1 PSMA7 SUMF2

Column: mmc3.xlsx-RPE_cellular_component-Unnamed_2343
Genes (7): BSCL2 DPYSL3 IDH1 MRTO4 PGAM1 PRDX6 SART1

Column: mmc3.xlsx-RPE_cellular_component-Unnamed_2344
Genes (7): EIF3B FBP2 HNRNPLL NCCRP1 PGM1 PPA2 PSMC5

Column: mmc3.xlsx-RPE_cellular_component-Unnamed_2345
Genes (7): GNAS NUP43 NUP93 PADI2 PRELP TKT UBE2Z

Column: mmc3.xlsx-RPE_cellular_component-Unnamed_2346
Genes (7): ATP2B1 CCAR2 MATR3 PSPC1 SDHB SMARCA1 SNRPD2

Column: mmc3.xlsx-RPE_cellular_component-Unnamed_2347
Genes (7): ABCA2 CROCC DDX23 EFTUD2 PLPP3 PYCR2 TOP1

Column: mmc3.xlsx-RPE_cellular_component-Unnamed_2348
Genes (7): CLIC1 CTNNB1 DHCR24 KRT2 KRT77 MTOR STRAP

Column: mmc3.xlsx-RPE_cellular_component-Unnamed_2349
Genes (7): CDC5L CSRP2 DDAH2 H1-0 MACF1 NDUFS1 PPM1G

Column: mmc3.xlsx-RPE_cellular_component-Unnamed_2350
Genes (7): ARID1B COA7 COL4A1 DCAF1 MAGT1 PLD1 RPL4

Column: mmc3.xlsx-RPE_cellular_component-Unnamed_2351
Genes (7): CASP14 FERMT2 HSP90AB1 MT-ND1 POGLUT2 PTMA RBM14

Column: mmc3.xlsx-RPE_cellular_component-Unnamed_2352
Genes (7): CTBP2 DPP7 FBLN5 GDI1 GNAI1 HLA-C SMC3

Column: mmc3.xlsx-RPE_cellular_component-Unnamed_2353
Genes (7): DPM1 EPB41L3 HNRNPK IPO9 PPT1 TLCD3A TPM4

Column: mmc3.xlsx-RPE_cellular_component-Unnamed_2354
Genes (7): AGPAT2 CLYBL CSPG4 DCTN1 EPB41 MAN2B1 YIF1B

Column: mmc3.xlsx-RPE_cellular_component-Unnamed_2355
Genes (7): ACAD9 CPSF7 MT-ND4 PMPCA SERPINB4 SMARCA4 TM9SF2

Column: mmc3.xlsx-RPE_cellular_component-Unnamed_2356
Genes (7): EPS15 GNL3 ILF2 KIAA1217 MCCC2 SLC35F6 USP39

Column: mmc3.xlsx-RPE_cellular_component-Unnamed_2357
Genes (7): COL5A1 CTR9 DPYSL3 HNRNPD PFKM PSAT1 TSPAN14

Column: mmc3.xlsx-RPE_cellular_component-Unnamed_2358
Genes (7): ALDH3A2 ANXA1 CTNNBL1 IK PPA2 PRKDC SARDH

Column: mmc3.xlsx-RPE_cellular_component-Unnamed_2359
Genes (7): C4A CMPK1 EXOSC10 PFAS PRELP QKI RPL21

Column: mmc3.xlsx-RPE_cellular_component-Unnamed_2360
Genes (7): ANXA2 ARFGEF2 KHDRBS1 KRT19 PSPC1 SRM TOP2B

Column: mmc3.xlsx-RPE_cellular_component-Unnamed_2361
Genes (7): ABCA2 GPX4 NFIC NMNAT1 NOS1AP PDS5B SURF4

Column: mmc3.xlsx-RPE_cellular_component-Unnamed_2362
Genes (7): CD46 CD47 CLSTN1 COG6 CTNNB1 GTF3C5 MAGI2

Column: mmc3.xlsx-RPE_cellular_component-Unnamed_2363
Genes (7): ACTL6A ETFB FTL GHITM H1-0 SLC26A11 TSFM

Column: mmc3.xlsx-RPE_cellular_component-Unnamed_2364
Genes (7): ADSS2 AGPAT4 ARID1B GTF3C4 NDUFV3 POLDIP3 TCOF1

Column: mmc3.xlsx-RPE_cellular_component-Unnamed_2365
Genes (7): EXOSC2 EXOSC6 GALNT2 PAK2 PTMA RRBP1 TAP1

Column: mmc3.xlsx-RPE_cellular_component-Unnamed_2366
Genes (7): ACOT7 ANXA11 ARFGAP1 CRKL PARP1 POLR1C TPM4

Column: mmc3.xlsx-RPE_cellular_component-Unnamed_2367
Genes (7): ALDH5A1 ANXA6 ASS1 EPB41 IARS2 SGCE SLC3A2

Column: mmc3.xlsx-RPE_cellular_component-Unnamed_2368
Genes (7): AK5 CPSF7 HLA-B RSU1 SH3GLB2 TGFB2 TOLLIP

Column: mmc3.xlsx-RPE_cellular_component-Unnamed_2369
Genes (7): HMGA1 MBLAC2 NENF SLC35F6 SUGT1 TCEAL3 THRAP3

Column: mmc3.xlsx-RPE_cellular_component-Unnamed_2370
Genes (7): AHNAK ASRGL1 HNRNPA2B1 LRRN1 PFKM SET SLC30A1

Column: mmc3.xlsx-RPE_cellular_component-Unnamed_2371
Genes (7): ACAT2 ALDH3A2 CKAP4 CRAT EWSR1 FN1 SPTAN1

Column: mmc3.xlsx-RPE_cellular_component-Unnamed_2372
Genes (7): ARMCX1 CLU FLRT3 HNRNPF NUCKS1 PIP4K2C RPL21

Column: mmc3.xlsx-RPE_cellular_component-Unnamed_2373
Genes (7): ANXA2 CNPY3 CYB5R1 GPAA1 MAOB PRPF3 UBE2L3

Column: mmc3.xlsx-RPE_cellular_component-Unnamed_2374
Genes (7): CSRP1 GBA2 GPX4 NAPRT POGLUT3 WARS1 YWHAB

Column: mmc3.xlsx-RPE_cellular_component-Unnamed_2375
Genes (7): ANXA7 EXOSC4 MAGI2 PCMT1 RANBP1 SYT17 TPM2

Column: mmc3.xlsx-RPE_cellular_component-Unnamed_2376
Genes (7): ACSF2 AGK APRT CDC73 CSTF3 ETFB NDUFS5

Column: mmc3.xlsx-RPE_cellular_component-Unnamed_2377
Genes (7): AHCYL2 ATP6AP2 COL18A1 CSTF2 MAVS NDUFV3 TPR

Column: mmc3.xlsx-RPE_cellular_component-Unnamed_2378
Genes (7): DHCR7 HK1 NIBAN1 NUP160 SF3A3 TAP1 TLN1

Column: mmc3.xlsx-RPE_cellular_component-Unnamed_2379
Genes (7): ADPRS CRKL LIG3 NUP98 RPL6 TBCD UTRN

Column: mmc3.xlsx-RPE_cellular_component-Unnamed_2380
Genes (7): ANXA6 DHX9 HNRNPA0 MOCS1 SORBS2 TMED4 UQCRQ

Column: mmc3.xlsx-RPE_cellular_component-Unnamed_2381
Genes (6): AK5 DVL3 ILF3 MACROH2A2 PLEKHA7 VTA1

Column: mmc3.xlsx-RPE_cellular_component-Unnamed_2382
Genes (7): ATAD3A CACYBP NDRG1 SLC17A5 STXBP1 THRAP3 UBE2N

Column: mmc3.xlsx-RPE_cellular_component-Unnamed_2383
Genes (7): ATP1B1 ECHDC3 HHATL HNRNPA2B1 NIBAN2 PDLIM7 SCD5

Column: mmc3.xlsx-RPE_cellular_component-Unnamed_2384
Genes (7): ACOT9 BAIAP2 CCN2 FN1 GLO1 GPI PLS3

Column: mmc3.xlsx-RPE_cellular_component-Unnamed_2385
Genes (7): ADD3 NDUFS2 PIP4K2C SLC23A2 TBL1XR1 USP9X YARS1

Column: mmc3.xlsx-RPE_cellular_component-Unnamed_2386
Genes (7): AGRN BIN1 DHX30 GPAA1 GTF3C1 HDAC1 UFC1

Column: mmc3.xlsx-RPE_cellular_component-Unnamed_2387
Genes (7): ACSS1 FDPS PFDN2 PRNP SCAI TMED7 WARS1

Column: mmc3.xlsx-RPE_cellular_component-Unnamed_2388
Genes (7): ASPH EPN1 F11R HNRNPH1 MYEF2 SRC SYT17

Column: mmc3.xlsx-RPE_cellular_component-Unnamed_2389
Genes (7): AGK GPX1 HVCN1 IGSF8 IPO7 PEF1 SNRNP200

Column: mmc3.xlsx-RPE_cellular_component-Unnamed_2390
Genes (7): COL18A1 DSP GOLGA4 PLXND1 PNPLA6 SRSF3 TAGLN2

Column: mmc3.xlsx-RPE_cellular_component-Unnamed_2391
Genes (7): CACNA2D1 CYC1 DHCR7 HDGF NHERF2 PDHA1 REEP3

Column: mmc3.xlsx-RPE_cellular_component-Unnamed_2392
Genes (7): FKBP10 NDUFA8 NDUFB6 PTBP1 PTPRK TBCD WDR26

Column: mmc3.xlsx-RPE_cellular_component-Unnamed_2393
Genes (7): CPNE1 IGF2R KRT6A NAXE RFC5 SORBS2 SRSF4

Column: mmc3.xlsx-RPE_cellular_component-Unnamed_2394
Genes (7): MAP2K4 PBXIP1 PLEKHA7 RCC1 RHOBTB3 SCRIB SSR4

Column: mmc3.xlsx-RPE_cellular_component-Unnamed_2395
Genes (7): CHD4 ERLIN1 MTAP PMVK RAB14 SLC17A5 TCP1

Column: mmc3.xlsx-RPE_cellular_component-Unnamed_2396
Genes (7): ADAR CAVIN1 CISD1 GDI2 GLS PDCD6IP PDLIM7

Column: mmc3.xlsx-RPE_cellular_component-Unnamed_2397
Genes (7): ANK2 DES ECHS1 FASTKD5 GYS1 MBD3 PLS3

Column: mmc3.xlsx-RPE_cellular_component-Unnamed_2398
Genes (7): ADD3 ATP6V1G1 DYNLRB1 FKBP7 FUBP3 GLRX3 MOSPD2

Column: mmc3.xlsx-RPE_cellular_component-Unnamed_2399
Genes (7): CARS1 GATAD2B GTF3C1 ROMO1 SFPQ STXBP2 TUBB6

Column: mmc3.xlsx-RPE_cellular_component-Unnamed_2400
Genes (7): FDPS GFPT1 NAP1L4 NFS1 RCOR3 S100A13 SF3B2

Column: mmc3.xlsx-RPE_cellular_component-Unnamed_2401
Genes (7): ATP13A1 HNRNPH1 INPP5K OGDHL S100A6 SERPINB9 SHMT1

Column: mmc3.xlsx-RPE_cellular_component-Unnamed_2402
Genes (7): ERGIC3 HVCN1 PRPF4 PSIP1 RAP2B S100A7 SERPINA1

Column: mmc3.xlsx-RPE_cellular_component-Unnamed_2403
Genes (7): CLIC4 FXR1 GOLGA2 GOLGA4 S100A9 SBF1 SUPT6H

Column: mmc3.xlsx-RPE_cellular_component-Unnamed_2404
Genes (7): AP1B1 CACNA2D1 CYBRD1 FLG HMGCL IDH3B SLC2A1

Column: mmc3.xlsx-RPE_cellular_component-Unnamed_2405
Genes (7): DUT FDXR HNRNPR PRMT5 PTBP1 RAD23B S100A10

Column: mmc3.xlsx-RPE_cellular_component-Unnamed_2406
Genes (7): BASP1 DDX46 EPHB2 IGF2R LHPP PFKP TMCC2

Column: mmc3.xlsx-RPE_cellular_component-Unnamed_2407
Genes (7): CAMSAP3 GLDC RING1 SCRIB SNX27 SYNE2 UGDH

Column: mmc3.xlsx-RPE_cellular_component-Unnamed_2408
Genes (7): BUB3 CHD4 HSPG2 IL33 NUDC TES TRA2B

Column: mmc3.xlsx-RPE_cellular_component-Unnamed_2409
Genes (7): CAVIN1 HTRA1 MYBBP1A NDUFA5 RCN2 TAP2 TPM1

Column: mmc3.xlsx-RPE_cellular_component-Unnamed_2410
Genes (7): ATP8A1 DCTD DIPK2A NCBP1 SEC63 VAPB ZC3HC1

Column: mmc3.xlsx-RPE_cellular_component-Unnamed_2411
Genes (7): ANK2 CPPED1 DBNL HNRNPAB MRTO4 PKM RTN4IP1

Column: mmc3.xlsx-RPE_cellular_component-Unnamed_2412
Genes (7): ANP32A DYNLRB1 FBP2 TARS2 TUBB3 WTAP YWHAQ

Column: mmc3.xlsx-RPE_cellular_component-Unnamed_2413
Genes (7): FARSA PADI2 PPP2R5D RFC1 RPRD2 SFPQ WDR5

Column: mmc3.xlsx-RPE_cellular_component-Unnamed_2414
Genes (7): GFPT1 NPEPPS PGM2 RPL37A SDHB STIP1 TIAL1

Column: mmc3.xlsx-RPE_cellular_component-Unnamed_2415
Genes (7): CROCC CTNNAL1 EDC4 ERGIC3 NSFL1C PARP4 PREP

Column: mmc3.xlsx-RPE_cellular_component-Unnamed_2416
Genes (7): AP2A1 ARID1A CLIC1 FXR1 SV2A TP53BP1 U2SURP

Column: mmc3.xlsx-RPE_cellular_component-Unnamed_2417
Genes (7): AP1B1 DDAH2 MYOF PARK7 SOD3 TALDO1 UFL1

Column: mmc3.xlsx-RPE_cellular_component-Unnamed_2418
Genes (7): COL4A1 IGF2BP2 NDUFA6 PEX11B PITPNB RAD23B XRCC6

Column: mmc3.xlsx-RPE_cellular_component-Unnamed_2419
Genes (7): FSCN1 GFM1 NUP214 PHGDH POGLUT2 PXMP2 TMCC2

Column: mmc3.xlsx-RPE_cellular_component-Unnamed_2420
Genes (7): ATP6V1H BCAS2 CD9 HLA-C LLGL1 SUCLG2 SYNE2

Column: mmc3.xlsx-RPE_cellular_component-Unnamed_2421
Genes (7): DKC1 GTF3C2 HNRNPK IMPDH2 NUDT5 PSME1 TES

Column: mmc3.xlsx-RPE_cellular_component-Unnamed_2422
Genes (7): CLYBL CRMP1 FECH MYO1C POR TPM1 WNT2B

Column: mmc3.xlsx-RPE_cellular_component-Unnamed_2423
Genes (7): ABHD14B KRT18 ME1 PTPRF TACC1 TM9SF2 ZC3HC1

Column: mmc3.xlsx-RPE_cellular_component-Unnamed_2424
Genes (7): DHX16 GSTO1 HNRNPAB NCBP3 P2RX4 SLC16A8 ZMYND8

Column: mmc3.xlsx-RPE_cellular_component-Unnamed_2425
Genes (6): AHNAK2 ATP5PB CRELD1 PPP1R10 SRSF10 WTAP

Column: mmc3.xlsx-RPE_cellular_component-Unnamed_2426
Genes (7): FLNB GNL1 SLC25A22 SLK TFRC TSN WDR5
